Gene lists read by software from the paper's tables and supplementary files (Rummagene). Names were converted to human gene symbols, whatever the organism studied; row order is not kept.

Genes (7): CXCL10, CXCL9, DMP1, DSPP, GAPDH, IL10, IL6
Column: main.nxml-Table_1-Gene

Paper: PMC11255122
